Paper: PMC10305468
Gene lists read by software from the paper's tables and supplementary files (Rummagene). Names were converted to human gene symbols, whatever the organism studied; row order is not kept.

Column: supplementary_table_1.xlsx-1_FT4-Unnamed_8
Caption: Supplementary Table 1
Genes (9): CHRM1, NRXN2, SLC22A11, SLC22A12, SLC22A24, SLC22A25, SLC22A6, SLC22A8, SLC3A2

Column: supplementary_table_1.xlsx-2_TT3-Unnamed_8; supplementary_table_1.xlsx-3_TT4-Unnamed_8; supplementary_table_1.xlsx-4_lnFT3_FT4-Unnamed_8; supplementary_table_1.xlsx-5_lnTT3_FT4-Unnamed_8; supplementary_table_1.xlsx-6_lnTT3_TT4-Unnamed_8
Caption: Supplementary Table 1
Genes (13): CHRM1, LGALS12, NRXN2, PLAAT5, SLC22A10, SLC22A11, SLC22A12, SLC22A24, SLC22A25, SLC22A6, SLC22A8, SLC22A9, SLC3A2

Column: supplementary_material.pdf-1-Human
Caption: Supplementary Material
Genes (8): SLC22A10, SLC22A11, SLC22A12, SLC22A24, SLC22A25, SLC22A6, SLC22A8, SLC22A9

Column: supplementary_material.pdf-4-Unnamed_3
Caption: Supplementary Material
Genes (5): SLC22A1, SLC22A11, SLC22A13, SLC22A7, SLC22A9
